Paper: PMC10676120
Gene lists read by software from the paper's tables and supplementary files (Rummagene). Names were converted to human gene symbols, whatever the organism studied; row order is not kept.

Column: iead101.nxml--Strain
Caption: the genus-level classification of the highest homology sequences of each strain are shown in **Table 3**  Splicing sequence information of each strainY1Y5Y8Y9F5F6F7F8F9S1D1
Genes (7): ATP5PF, F5, F7, F8, F9, PSMD1, ZNF107
